Source: Rummagene, which extracts columns of genes from supplementary tables. Genes are given as human symbols even where the study used another organism, and not in the table's order.

Genes (272): DBT, CARD14, SLC25A39, RASA3, CNMD, ALOX5AP, RPL38, ATP1A3, GYPA, EFTUD2, RUVBL2, ERBB3, FLNA, SLC11A2, EIF4G1, CLEC10A, GIT1, DYNC2I2, ANK1, PSMC5, IMPDH2, CR2, VEZT, TKT, PUF60, SLC2A1, PRDX2, CD59, LGALS3BP, RPH3A, RPS4X, GPAA1, GABRB3, CD1B, NCSTN, SLC27A5, GRIA3, ZDHHC14, PSMD4, DLG1, SCUBE3, RPL3, PLK1, ALG14, AHCY, CDH24, TFPI2, EEF1A2, ATP5F1B, MAP3K12, RPL35, AQP3, ATP2B2, TRAK2, ARRB2, SNAP25, PRPF31, ATP6V1E1, HMGA1, NQO1, TRIM28, EPB41L3, CKB, CCNB1IP1, IL13RA1, IL20RA, ATP1B3, ACTB, NKTR, SLC3A2, SLC22A16, RPLP0, ELMO1, PLP1, CEACAM7, KRT19, SLC6A15, SNRPB, ACSL6, NECTIN2, PKN1, PRKCZ, KXD1, SLC22A5, RPSA, PLD2, GRIA2, AKR1B1, FGB, LRPAP1, F3, RPS2, PGD, PMEL, FBF1, FCGRT, ATP1A2, EEF1D, KLRD1, PTPRS, RPL13, SPARC, TUFM, CLSTN3, ITGB4, CTNNB1, MAGED1, ALDOA, RAN, FCGR3B, ACAA2, GNRHR, RPS5, NPR2, PLEK2, ITGA2, GLP1R, PKM, ADGRG3, GNA11, ITPK1, RANGAP1, CPE, SPP1, NT5E, NOL4, KRT18, HTR3A, FKBP4, ALOX15, ADAM12, GRB10, PKP2, SPAG9, CTNND2, CDH5, GNAS, KLK3, NMRK2, RALY, EBPL, MGAT4B, CD4, OAZ1, CLDN1, PPP1R16B, CLDN18, IL2RA, FAM174B, EIF4A1, BAIAP2, RPS9, FKBP8, ACE, ELF3, MAP2K2, DCBLD1, RDX, PPIA, HDLBP, PRKAR2A, RPL7A, HSPB1, PLP2, FSCN1, CLDN12, ACE2, RGS1, FTH1, TPM2, CD82, MCM7, SLC29A1, ASS1, VEGFA, WDR18, PSMD2, NIBAN2, CTSD, GNAI3, GPM6A, ARHGEF1, RTN1, GAPDH, RPL37, RPS3, G6PD, NF2, CNN1, QSOX1, CD80, SQSTM1, GOLGB1, SLC35A4, COL17A1, CELF4, SLC25A3, NUP210, CYC1, ANXA13, FEN1, CSTB, MRAS, IRAK1, ATF4, VEGFB, GNA15, ELF2, KCNS1, AMBRA1, SHMT2, EPHB2, PDPN, GPRC5B, CNKSR2, APOE, ATP6V1C1, PDPK1, TUBB4B, FNDC5, PROM1, RPL10A, FLII, BRI3, SLC34A2, PRNP, ARF1, ECE2, RPS15, FAP, SLC22A8, CCT7, METTL26, HSD17B10, PTPRC, SERINC1, GHRHR, VSIG2, ABCC1, SLA2, PSMC3, POLD2, COL1A1, ENO1, NCAM1, ALDH3A1, BCHE, NENF, TUBB2B, PSMD8, DLG2, ABCC8, GRIA1, PHGDH, COL1A2, CCT3, TGFBI, BPI, CACNA1D, UCHL1, RPL6, CLNS1A, HSP90B1, IFITM1, CD247, EIF3C, SLC36A4, GPNMB, CPZ, PDYN, CALM1, DERL3
Column: supp_gkq754_AS278genes.xls-variant_number-ID
Caption: Supplementary Data

Genes (259): TUFM, NMRK2, ALOX15, OAZ1, MRAS, HTR3A, CD1B, CCNB1IP1, COL17A1, NENF, F3, SPAG9, SLC6A15, QSOX1, IL2RA, KLRD1, VEGFA, AGER, SPP1, CARD14, PMEL, KLK3, ERBB3, PRKAR2A, CDH5, FLII, ARHGEF1, PLD2, PRNP, DBT, HSD17B10, GRB10, ALOX5AP, FAP, AQP3, CLEC10A, CSTB, IRAK1, DYNC2I2, TPM2, AHCY, GRIA1, CPZ, PLP1, HDLBP, PLP2, CNMD, EIF3C, GYPA, EBPL, SLC2A1, SERINC1, GNA15, CACNA1D, RPL37, VSIG2, EFTUD2, RPH3A, LGALS3BP, PUF60, GIT1, GNAS, CEACAM7, ACE2, SPARC, SLC3A2, SHMT2, NCAM1, CNKSR2, KXD1, KCNS1, SLC27A5, GRIA2, TGFBI, AKR1B1, ELMO1, EPB41L3, NPR2, POLD2, ZDHHC14, ECE2, GLP1R, GNA11, CELF4, NT5E, SLC11A2, ELF3, MCM7, CLNS1A, PKN1, HMGA1, ATP2B2, LRPAP1, ACAA2, CD82, CKB, RAN, CLDN1, CALM1, G6PD, TKT, SNRPB, CNN1, NKTR, ARRB2, HSPB1, PRDX2, RPS5, NOL4, DLG1, ALG14, KRT19, PSMC5, CD59, GPNMB, FLNA, BCHE, PDYN, ATP1B3, TRIM28, UCHL1, SLC22A5, CPE, PPP1R16B, FNDC5, RPL3, CCT3, CTNND2, ENO1, CR2, ACE, METTL26, RDX, EEF1D, RTN1, ATP6V1C1, PSMD8, APOE, ALDOA, DERL3, ATP6V1E1, ATP1A2, RPL38, MGAT4B, IMPDH2, PDPK1, IL13RA1, MAP2K2, RGS1, SLC25A39, PHGDH, NECTIN2, VEZT, ITPK1, CTSD, PLK1, PTPRS, SLC34A2, GNRHR, PRKCZ, BOP1, CDH24, RALY, CTNNB1, TUBB2B, GABRB3, BAIAP2, COL1A2, ABCC1, GOLGB1, SLC29A1, FKBP4, MC1R, EPHB2, SLC35A4, CLDN12, SLC25A3, CD4, CYC1, SCUBE3, ALDH3A1, SNAP25, NQO1, RASA3, COL1A1, GPAA1, ATP1A3, VEGFB, BPI, RANGAP1, FKBP8, TUBB4B, DDR1, EEF1A2, TRAK2, ACSL6, WDR18, FSCN1, FAM174B, GHRHR, MIF, IL20RA, FCGR3B, CLSTN3, RUVBL2, ANK1, NF2, IFITM1, NUP210, ADGRG3, FCGRT, SQSTM1, FGB, ACTB, ANXA13, HSP90B1, CCT7, CD247, GPRC5B, PGD, DLG2, PSMC3, CD80, PDPN, PSMD4, ADAM12, PROM1, NIBAN2, PKM, MAGED1, FBF1, NCSTN, ABCC8, ITGA2, CLDN18, FEN1, GPM6A, ASS1, ARF1, SLC36A4, ITGB4, EIF4G1, ELF2, DCBLD1, PSMD2, GRIA3, PPIA, SLA2, AMBRA1, PRPF31, TFPI2, GNAI3, SLC22A8, SLC22A16, MAP3K12, ATP5F1B, PKP2, PLEK2, PTPRC
Column: supp_gkq754_AS278genes.xls-variant_number-Symbol
Caption: Supplementary Data

Genes (20): PTPRC, VEGFB, SCUBE3, SLC2A1, BCHE, ABCC8, ITGB4, CLEC10A, NQO1, NCSTN, EEF1D, SPP1, EBPL, DCBLD1, RPS9, ABCC1, CNKSR2, VEGFA, PMEL, NPR2
Column: supp_gkq754_AS278genes.xls-expression_pattern-ID
Caption: Supplementary Data

Genes (20): ABCC8, SCUBE3, SLC2A1, NCSTN, NQO1, CLEC10A, CNKSR2, BCHE, EEF1D, PTPRC, VEGFA, VEGFB, DCBLD1, ITGB4, NPR2, SPP1, DDR1, EBPL, ABCC1, PMEL
Column: supp_gkq754_AS278genes.xls-expression_pattern-Symbol
Caption: Supplementary Data

Genes (271): PSMD4, CNKSR2, CR2, GNA15, ALOX15, CLDN1, ELF3, ADGRG3, G6PD, RPL37, VEGFA, GRB10, PSMD2, IRAK1, PTPRC, DLG1, CCT3, ITGB4, KCNS1, CALM1, RPL13, PUF60, PPP1R16B, FAM174B, NIBAN2, TRAK2, RPL3, SPARC, NENF, RPL35, ELF2, CPE, EPHB2, EIF4G1, EFTUD2, PDPK1, ALDH3A1, TUBB2B, PPIA, PLEK2, BPI, EPB41L3, PLP1, RPS3, SNAP25, DCBLD1, ADAM12, FLNA, ENO1, RPS9, SLC35A4, IL2RA, BCHE, ITPK1, RANGAP1, PKN1, ATP1B3, NCSTN, PROM1, ARRB2, OAZ1, CTNNB1, TPM2, SERINC1, ECE2, SLC3A2, CCNB1IP1, PKP2, KRT19, MAP3K12, TGFBI, CKB, RPS5, SLC36A4, NT5E, SQSTM1, CD4, APOE, SPP1, RDX, NECTIN2, CNN1, RUVBL2, CPZ, ALOX5AP, TUBB4B, ABCC8, ELMO1, TKT, FLII, ACTB, CEACAM7, NQO1, GPNMB, SLC6A15, ALG14, AMBRA1, COL1A1, HSPB1, FKBP4, PLP2, HDLBP, PRKAR2A, CDH24, NUP210, EEF1A2, POLD2, RPS4X, HMGA1, CTNND2, ANXA13, F3, MAGED1, GNAI3, GAPDH, ITGA2, CD1B, CLDN18, ATP6V1E1, CELF4, VSIG2, METTL26, EBPL, CLNS1A, PKM, AKR1B1, CNMD, RPL6, SCUBE3, RPL38, BAIAP2, ZDHHC14, FGB, IMPDH2, SLC29A1, SLC22A5, VEZT, PRKCZ, GHRHR, PLK1, GLP1R, FNDC5, HSD17B10, CLEC10A, FEN1, MRAS, WDR18, CYC1, KRT18, GYPA, RPS2, ASS1, BRI3, AHCY, RPLP0, RASA3, TFPI2, ATF4, RGS1, PSMC3, CLDN12, NKTR, COL1A2, GABRB3, NMRK2, UCHL1, GNA11, PRNP, PSMD8, PDPN, EEF1D, ACE2, MGAT4B, FKBP8, EIF3C, GRIA3, PTPRS, CD82, KLK3, LRPAP1, FAP, NPR2, FCGR3B, ACE, SPAG9, ATP1A3, GPRC5B, SLC27A5, RPS15, DBT, CCT7, KLRD1, LGALS3BP, SLC25A3, ANK1, CSTB, FTH1, RTN1, GPM6A, SLC2A1, SLC22A8, ARHGEF1, FSCN1, CARD14, GOLGB1, PHGDH, RPL7A, EIF4A1, SLC22A16, IL20RA, IL13RA1, SLC34A2, GRIA1, PDYN, SNRPB, CACNA1D, NOL4, CD247, RPSA, RPH3A, ATP6V1C1, ACSL6, CD59, SLA2, HTR3A, AQP3, DYNC2I2, ATP1A2, HSP90B1, SHMT2, ACAA2, DERL3, PGD, COL17A1, PRPF31, GRIA2, VEGFB, CTSD, RPL10A, ERBB3, PMEL, QSOX1, RALY, GNAS, GPAA1, NF2, ATP2B2, CDH5, CD80, ALDOA, SLC25A39, KXD1, PRDX2, FCGRT, FBF1, RAN, TUFM, MAP2K2, ATP5F1B, TRIM28, PLD2, SLC11A2, NCAM1, IFITM1, CLSTN3, GIT1, MCM7, GNRHR, PSMC5, ARF1, DLG2
Column: supp_gkq754_AS278genes.xls-ref_symbol-ENSG00000103222
Caption: Supplementary Data

Genes (258): PDPN, PSMD4, AKR1B1, ABCC8, NMRK2, PGD, FCGRT, EIF4G1, ALOX5AP, ITGB4, ATP1B3, DLG1, TUFM, WDR18, ARRB2, EBPL, RAN, KCNS1, CNKSR2, RANGAP1, ECE2, NUP210, ALG14, COL17A1, CCT3, HDLBP, RALY, SLC6A15, CELF4, ATP1A2, CNMD, TPM2, PRNP, GRB10, ITGA2, SNAP25, CALM1, GNRHR, GPAA1, ACE, SLA2, SERINC1, GLP1R, HTR3A, ADAM12, RPL3, MC1R, ATP1A3, RUVBL2, CD80, G6PD, SLC22A16, METTL26, IMPDH2, IL2RA, KLRD1, EEF1A2, SNRPB, CNN1, ANK1, MIF, FKBP4, BPI, PLD2, CCT7, CLNS1A, PMEL, GRIA2, PLEK2, CD82, ANXA13, ASS1, BCHE, SLC35A4, CD59, HSD17B10, SLC36A4, GPRC5B, NOL4, AGER, ENO1, GNAI3, SLC25A3, PPP1R16B, LGALS3BP, SCUBE3, FGB, PTPRC, NCAM1, RTN1, PRDX2, GNA15, FKBP8, RPL37, FAM174B, NPR2, GRIA1, POLD2, PKM, AHCY, ATP2B2, SLC2A1, CYC1, SPP1, PRKAR2A, CD247, QSOX1, ARF1, NCSTN, BOP1, COL1A2, PLP2, KXD1, CKB, PKP2, ELF2, CEACAM7, GABRB3, FBF1, CDH5, GRIA3, SHMT2, SLC27A5, PROM1, ITPK1, CDH24, EPB41L3, CR2, FSCN1, SLC29A1, LRPAP1, PTPRS, ACE2, KRT19, EIF3C, CLDN1, IL13RA1, IFITM1, PLK1, SPARC, TUBB4B, TFPI2, CTNNB1, PHGDH, ALOX15, DERL3, ELMO1, RPS5, SLC34A2, NIBAN2, SLC25A39, ACSL6, ELF3, PSMD2, CTNND2, ARHGEF1, CACNA1D, RDX, SLC22A8, CLEC10A, RPL38, SLC22A5, RASA3, TKT, MGAT4B, APOE, AMBRA1, ADGRG3, KLK3, PDYN, CD1B, ZDHHC14, EPHB2, DDR1, MAGED1, HMGA1, CSTB, ATP6V1E1, DCBLD1, TRAK2, NENF, PUF60, ATP5F1B, DLG2, IL20RA, VEGFB, F3, SLC3A2, ERBB3, RGS1, MRAS, GOLGB1, COL1A1, RPH3A, PKN1, FCGR3B, PSMC5, SLC11A2, VEGFA, GYPA, TUBB2B, BAIAP2, GNA11, MAP2K2, CLDN12, CPZ, CLSTN3, FLII, CD4, TRIM28, TGFBI, EEF1D, GIT1, ALDOA, VSIG2, PDPK1, ALDH3A1, CCNB1IP1, SQSTM1, GNAS, ATP6V1C1, NF2, MAP3K12, CARD14, EFTUD2, FLNA, CLDN18, ACTB, PRPF31, NQO1, CPE, NKTR, IRAK1, NT5E, UCHL1, NECTIN2, PSMC3, CTSD, PSMD8, PRKCZ, ACAA2, FNDC5, GHRHR, AQP3, VEZT, PLP1, PPIA, DBT, FEN1, OAZ1, GPM6A, MCM7, GPNMB, DYNC2I2, HSPB1, SPAG9, FAP, HSP90B1
Column: supp_gkq754_AS278genes.xls-ref_symbol-ABCC1
Caption: Supplementary Data

Genes (48): IDE, DNM2, PKM, SCN5A, CSH1, TPM3, SLC39A14, ATP8A1, MAPK10, P4HA1, NBR1, ACSL6, ATE1, GRIA2, TPM1, RELCH, NEB, KHK, UBR2, CYP4F3, ACTN2, PLEKHN1, TPM2, YPEL5, ACP1, SCN8A, CAMK2D, LRRN2, PHKB, ACOX1, CALU, ACSL1, TCF7L2, NOD2, TNNT3, SNAP25, IFI16, COLEC11, SP2, IKZF3, ZNF195, ZMYND8, GRIA1, SRPK2, ACTN4, MAPK8, COL5A1, UBAP1
Column: supp_gkq754_SameLengthAmplicons.xls-mutually_exclusive_exon-Unnamed_0
Caption: Supplementary Data

Genes (21): CHRDL2, RBM39, PCYT2, NUP50, LRRN2, RPP14, SZRD1, DCUN1D5, MXD4, NMRAL1, PAM, PRSS16, IMMT, B4GALT6, ANKRD10, PTPA, ADGRL2, NLRP3, TMED10, PSPH, ARPC1B
Column: supp_gkq754_SameLengthAmplicons.xls-independent_exon_skipping-Unnamed_0
Caption: Supplementary Data

Paper: PMC2978383
